Gene lists read by software from the paper's tables and supplementary files (Rummagene). Names were converted to human gene symbols, whatever the organism studied; row order is not kept.

Genes (5): ACO1 IREB2 MELTF SLC40A1 TF
Column: v1.xml-Table_3-SNP_ID

Paper: PMC4227925
